Paper: PMC11925510
Gene lists read by software from the paper's tables and supplementary files (Rummagene). Names were converted to human gene symbols, whatever the organism studied; row order is not kept.

Column: mmc3.xlsx-S8_Males-Unnamed_3
Genes (45): AKT3 ATF4 CACNA1C CAMK2B CAMK2G CLOCK CNR1 CREB1 DLG4 FOXA1 GABBR1 GNAL GNAQ GRIA1 GRIA2 GRIA3 GRIN2B GSTZ1 HTR7 ITPR1 ITPR2 ITPR3 KCNJ3 KCNJ6 KIF5C LRP6 MAOA MAPK9 MIA NSG1 PCP4 PDE1B PITX3 PLCB2 PPP2R3A PPP3CB PRKACB PRKCA RGS8 RGS9 RSPO2 SCN1A SLC22A3 SNCB TIAM1

Column: mmc3.xlsx-S8_Males-Unnamed_4
Genes (6): ATM GNAL PPP1CB RSPO2 SFRP1 SLC22A3

Column: mmc3.xlsx-S8_Males-Unnamed_5
Genes (59): ABAT AKT3 ATF2 ATF4 CACNA1B CACNA1C CACNA1D CAMK2A CAMK2B CHRNB2 CLOCK CNR1 CNTNAP4 CREB1 CREB3L2 DLG4 DRD2 FOS FOXA1 FZD3 GNA14 GNAI1 GNAQ GNB4 GNG3 GRIA2 GRIA3 GRIN2A GSK3B HTR1A HTR2A ID1 ITPR1 ITPR2 KCNJ5 KCNJ9 KIF5C LRP6 LRRK2 MAOA MAPK9 MIF NR4A2 PARK7 PCP4 PINK1 PLCB1 PPP1CB PPP1R1B PPP2R2C PPP2R3A PPP3CB PRKACB PRKCA PRKCB PTPN11 RGS8 TACR3 TIAM1

Column: mmc3.xlsx-S8_Males-Unnamed_9
Genes (6): HIF1A MIA NSG1 PINK1 RAC1 SLC6A4

Column: mmc3.xlsx-S8_Males-Unnamed_10
Genes (8): ATM HPRT1 ID1 NPR1 NR4A2 PPP2R3B RAC1 SLC6A4

Column: mmc3.xlsx-S8_Females-Unnamed_3
Genes (41): AKT2 ATF2 CACNA1C CAMK2A CHRNB2 CLOCK CNR1 CNTNAP4 COMT CREB3 CREB3L2 DRD1 FOS FZD3 GNAQ GNB4 GNG2 GRIA1 GRIN2A GSK3B HTR1B HTR2A ID1 ITPR2 KCNJ3 LRP6 LRRK2 MAPK8 MIA NR4A2 OPRK1 PRKACB PRKCA PRKCB RAB3B RSPO2 SCN1A SNCG TGFB2 TH TOR1A

Column: mmc3.xlsx-S8_Females-Unnamed_4
Genes (60): ADCY5 ADH1C ADH6 ADH7 AGTR2 AKT1 AKT3 ALDH3B1 AOC2 ATF4 ATM CACNA1A CACNA1D CALML3 CAMK2A CAMK2B CAMK2G CDK5 CHRNA4 COMT CREB1 CREB3L1 CREB5 CSNK1E CTNNB1 DCT DLG4 DNAJC14 DNM1 DRD2 DRD3 FGF8 FOXA1 FZD1 FZD3 GABBR1 GDNF GNA11 GNA13 GNA14 GNA15 GNAI1 GNAL GNAQ GNAS GNB3 GNG11 GNG2 GNG4 GNG5 GOT2 GPR156 GPR21 GPR35 GPR37 GPR50 GRIA3 GRIA4 TH VEGFD

Column: mmc3.xlsx-S8_Females-Unnamed_5
Genes (5): FLNA GRIN2A NR4A2 SFRP1 SNCG
